Paper: PMC9418323 (part 2 of 2)
Source: Rummagene, which extracts columns of genes from supplementary tables. Genes are given as human symbols even where the study used another organism, and not in the table's order.

Column: 41467_2022_32673_MOESM8_ESM.xlsx-B_Tumor-Gene
Caption: signal (such as paracrine effectors) to recruit or exclude immune cells and alter their behavior8**6**  Supplementary Data 6
Genes (11): APOC1, APOE, CD99, COX6C, CTSD, GPX4, MDK, NPC2, PTGDS, RAMP1, SAT1

Column: 41467_2022_32673_MOESM8_ESM.xlsx-B_Macrophages-Gene
Caption: signal (such as paracrine effectors) to recruit or exclude immune cells and alter their behavior8**6**  Supplementary Data 6
Genes (13): AIF1, APOC1, APOE, CD68, CTSD, FCER1G, FCGRT, LYZ, MS4A6A, MS4A7, NPC2, SAT1, SRGN

Column: 41467_2022_32673_MOESM8_ESM.xlsx-B_NK-Gene
Caption: signal (such as paracrine effectors) to recruit or exclude immune cells and alter their behavior8**6**  Supplementary Data 6
Genes (6): GNLY, HCST, KLRB1, PTPRC, SRGN, XCL1

Column: 41467_2022_32673_MOESM8_ESM.xlsx-BEC_LEC-Gene
Caption: signal (such as paracrine effectors) to recruit or exclude immune cells and alter their behavior8**6**  Supplementary Data 6
Genes (10): CCL21, CSTB, GNG11, GYPC, LGALS1, PPFIBP1, S100A10, TFF3, TFPI, VIM

Column: 41467_2022_32673_MOESM8_ESM.xlsx-BEC_Langerhans-Gene
Caption: signal (such as paracrine effectors) to recruit or exclude immune cells and alter their behavior8**6**  Supplementary Data 6
Genes (12): CD74, CST3, FTH1, HLA-DMA, HLA-DPA1, HLA-DPB1, HLA-DRA, LAPTM5, PABPC1, RPS2, S100A4, TYROBP

Column: 41467_2022_32673_MOESM8_ESM.xlsx-BEC_DC-Gene
Caption: signal (such as paracrine effectors) to recruit or exclude immune cells and alter their behavior8**6**  Supplementary Data 6
Genes (9): CD74, CPNE3, CST3, HLA-DPA1, HLA-DPB1, HLA-DRA, SAMHD1, SNX3, TMSB4X

Column: 41467_2022_32673_MOESM8_ESM.xlsx-BEC_TAF-Gene
Caption: signal (such as paracrine effectors) to recruit or exclude immune cells and alter their behavior8**6**  Supplementary Data 6
Genes (20): ACTA2, BGN, CALD1, CALM2, COL1A2, CST3, DSTN, FRZB, IGFBP7, LGALS1, MFGE8, MGP, MYH11, MYL9, PLAC9, PLN, RGS5, SOD3, TPM1, TPM2

Column: 41467_2022_32673_MOESM8_ESM.xlsx-BEC_Tumor-Gene
Caption: signal (such as paracrine effectors) to recruit or exclude immune cells and alter their behavior8**6**  Supplementary Data 6
Genes (50): ACTA2, AEBP1, ASAH1, BGN, CALD1, CD63, CNN1, COL1A2, COL6A3, COX7B, CRYAB, CST3, CSTB, CTSB, CTSK, DCN, DSTN, FTH1, GABARAP, GEM, GPNMB, GSTP1, LAPTM4A, LGALS1, LGALS3, MFAP4, MFGE8, MGP, MRPS6, MYH11, MYL9, MYLK, NBL1, NPM1, NUPR1, OGN, PALLD, PLN, RPS27L, S100A13, SERPINF1, SERPING1, SH3BGRL, SLC25A6, SLC40A1, SOD3, SPON2, SQSTM1, TPM1, TPM2

Column: 41467_2022_32673_MOESM8_ESM.xlsx-BEC_Macrophages-Gene
Caption: signal (such as paracrine effectors) to recruit or exclude immune cells and alter their behavior8**6**  Supplementary Data 6
Genes (13): C1QB, C1QC, CD14, CD74, CST3, CTSB, FTH1, HLA-DMA, HLA-DPA1, HLA-DPB1, HLA-DRA, LAPTM5, TYROBP

Column: 41467_2022_32673_MOESM8_ESM.xlsx-BEC_Tregs-Gene
Caption: signal (such as paracrine effectors) to recruit or exclude immune cells and alter their behavior8**6**  Supplementary Data 6
Genes (8): PFN1, RPL28, RPS26, RPS27, RPS29, RPSA, S100A4, SH3BGRL3

Column: 41467_2022_32673_MOESM8_ESM.xlsx-BEC_NK-Gene
Caption: signal (such as paracrine effectors) to recruit or exclude immune cells and alter their behavior8**6**  Supplementary Data 6
Genes (7): BTG1, CTSW, KLRD1, RPS27, RPS29, S100A4, TYROBP

Column: 41467_2022_32673_MOESM8_ESM.xlsx-T_LEC-Gene
Caption: signal (such as paracrine effectors) to recruit or exclude immune cells and alter their behavior8**6**  Supplementary Data 6
Genes (45): ARHGAP29, CALCRL, CALD1, CCL21, CD151, CD59, CLDN5, CNN3, CST3, CSTB, FKBP1A, FLT4, FSCN1, FXYD6, GNAS, GUK1, GYPC, HSPB1, IFITM3, IGFBP4, LAPTM4A, LGALS1, MARCKSL1, MMP2, MMRN1, MTUS1, PDPN, POLR2L, PPFIBP1, PROX1, PTMS, RAB11A, RAC1, RELN, S100A10, S100A16, SHC1, SPARC, SPTBN1, TCF4, TFF3, TFPI, TIMP3, TPM4, YWHAH

Column: 41467_2022_32673_MOESM8_ESM.xlsx-T_Langerhans-Gene
Caption: signal (such as paracrine effectors) to recruit or exclude immune cells and alter their behavior8**6**  Supplementary Data 6
Genes (14): CD74, CST3, FTH1, HERPUD1, HLA-DMA, HLA-DPA1, HLA-DPB1, HLA-DQA1, HLA-DQB1, HLA-DRA, HLA-DRB1, IFITM3, SPI1, TYROBP

Column: 41467_2022_32673_MOESM8_ESM.xlsx-T_DC-Gene
Caption: signal (such as paracrine effectors) to recruit or exclude immune cells and alter their behavior8**6**  Supplementary Data 6
Genes (15): CD74, CST3, GSTP1, HLA-DMA, HLA-DPA1, HLA-DPB1, HLA-DQA1, HLA-DQB1, HLA-DRA, HLA-DRB1, LGALS2, NAP1L1, S100A10, SNX3, SPI1

Column: 41467_2022_32673_MOESM8_ESM.xlsx-T_BEC-Gene
Caption: signal (such as paracrine effectors) to recruit or exclude immune cells and alter their behavior8**6**  Supplementary Data 6
Genes (25): ARHGAP29, CALCRL, CD59, CD81, CD9, CD93, CNN3, COL4A2, FKBP1A, GSN, IFITM2, IFITM3, IGFBP4, NHERF2, RAC1, RHOB, SH3BP5, SPARC, SPARCL1, SPTBN1, TCF4, TGFBR2, TIMP3, TSC22D1, VWA1

Column: 41467_2022_32673_MOESM8_ESM.xlsx-T_TAF-Gene
Caption: signal (such as paracrine effectors) to recruit or exclude immune cells and alter their behavior8**6**  Supplementary Data 6
Genes (33): ACTA2, CALD1, CALM2, CD151, CD63, CNN3, COL1A2, COL4A2, COL6A2, CST3, DSTN, GSN, HSPB1, IFITM3, IGFBP4, LAPTM4A, LGALS1, MAP1B, MYH11, MYL9, PALLD, PPP1R14A, PTMS, RHOB, SERPING1, SPARC, SPARCL1, TAGLN, TIMP3, TPM1, TPM2, TPM4, TSC22D1

Column: 41467_2022_32673_MOESM8_ESM.xlsx-T_Tumor-Gene
Caption: signal (such as paracrine effectors) to recruit or exclude immune cells and alter their behavior8**6**  Supplementary Data 6
Genes (78): ACTA2, ACTN1, ANXA5, AP1S2, ATOX1, CALD1, CD151, CD59, CD63, CDKN1A, CNN1, CNN3, COL1A1, COL1A2, COL3A1, COL4A2, COL6A2, COL6A3, COX7B, CRTAP, CSRP1, CST3, CSTB, CTSB, CTSK, CYP1B1, DCN, DSTN, EID1, FKBP1A, FTH1, FXYD6, GABARAP, GEM, GSN, GSTP1, HSPB1, IFITM3, LAPTM4A, LGALS1, LGALS3, MFAP4, MMP2, MORF4L1, MYH11, MYL9, MYLK, NBL1, NUPR1, OGN, PALLD, PRDX1, PTMS, RAC1, RARRES2, RPS27L, S100A13, SDCBP, SERPINF1, SERPING1, SH3BGRL, SLC25A6, SLC40A1, SNX3, SPARC, SPARCL1, SPON2, SQSTM1, TAGLN, TCEAL4, TPM1, TPM2, TPM4, UQCRQ, VAT1, YBX1, YWHAQ, ZFP36L1

Column: 41467_2022_32673_MOESM8_ESM.xlsx-T_Macrophages-Gene
Caption: signal (such as paracrine effectors) to recruit or exclude immune cells and alter their behavior8**6**  Supplementary Data 6
Genes (18): C1QA, C1QB, C1QC, CD74, CST3, CTSB, FTH1, GLUL, GRN, HLA-DMA, HLA-DPA1, HLA-DPB1, HLA-DQA1, HLA-DQB1, HLA-DRA, HLA-DRB1, IFITM3, TYROBP

Column: 41467_2022_32673_MOESM8_ESM.xlsx-TAF_LEC-Gene
Caption: signal (such as paracrine effectors) to recruit or exclude immune cells and alter their behavior8**6**  Supplementary Data 6
Genes (21): AKAP12, ANXA2, CALCRL, CCL21, FKBP1A, FLT4, FSCN1, GYPC, MARCKSL1, MMP2, PDPN, PPFIBP1, RAB11A, RPS28, S100A10, S100A16, SEMA3A, SH3BGRL3, TFPI, TGFBR2, TMSB10

Column: 41467_2022_32673_MOESM8_ESM.xlsx-TAF_Langerhans-Gene
Caption: signal (such as paracrine effectors) to recruit or exclude immune cells and alter their behavior8**6**  Supplementary Data 6
Genes (18): ARPC3, CD74, CST3, CTSH, FXYD5, HLA-DMA, HLA-DPA1, HLA-DPB1, HLA-DRA, HLA-DRB1, LAPTM5, RPL26, RPL28, RPS2, S100A10, SH3BGRL3, TMSB10, ZFP36L2

Column: 41467_2022_32673_MOESM8_ESM.xlsx-TAF_DC-Gene
Caption: signal (such as paracrine effectors) to recruit or exclude immune cells and alter their behavior8**6**  Supplementary Data 6
Genes (15): CD74, CPNE3, CST3, HLA-DMA, HLA-DPA1, HLA-DPB1, HLA-DRA, HLA-DRB1, RPL28, S100A10, SH3BGRL3, SNX3, TMSB10, TMSB4X, TPM3

Column: 41467_2022_32673_MOESM8_ESM.xlsx-TAF_BEC-Gene
Caption: signal (such as paracrine effectors) to recruit or exclude immune cells and alter their behavior8**6**  Supplementary Data 6
Genes (20): CD74, CD93, EMP1, FKBP1A, HLA-DRA, HLA-DRB1, HSPG2, IFI27, NHERF2, NPDC1, PECAM1, PLPP1, PODXL, S100A10, SH3BGRL3, TCF4, TGFBR2, TIMP3, TMSB10, VWA1

Column: 41467_2022_32673_MOESM8_ESM.xlsx-TAF_T-Gene
Caption: signal (such as paracrine effectors) to recruit or exclude immune cells and alter their behavior8**6**  Supplementary Data 6
Genes (19): BTG1, CCL5, CD74, CTSW, EVL, FXYD5, HLA-C, LAPTM5, NKG7, PFN1, RPL28, RPS15A, RPS21, RPS26, RPS27, RPS3, S100A4, SH3BGRL3, TMSB10

Column: 41467_2022_32673_MOESM8_ESM.xlsx-TAF_Tumor-Gene
Caption: signal (such as paracrine effectors) to recruit or exclude immune cells and alter their behavior8**6**  Supplementary Data 6
Genes (18): AP1S2, CD63, CRYAB, CTSB, CTSK, DCN, GPNMB, GSTP1, MMP2, MYLK, NBL1, NUPR1, OGN, S100A13, SERPINF1, SLC40A1, SPON2, VAT1

Column: 41467_2022_32673_MOESM8_ESM.xlsx-TAF_Macrophages-Gene
Caption: signal (such as paracrine effectors) to recruit or exclude immune cells and alter their behavior8**6**  Supplementary Data 6
Genes (11): CD74, CST3, CTSB, HLA-DMA, HLA-DPA1, HLA-DPB1, HLA-DRA, HLA-DRB1, LAPTM5, SH3BGRL3, TMSB10

Column: 41467_2022_32673_MOESM8_ESM.xlsx-TAF_Tregs-Gene
Caption: signal (such as paracrine effectors) to recruit or exclude immune cells and alter their behavior8**6**  Supplementary Data 6
Genes (16): ARHGDIB, CCL5, CD74, FXYD5, HLA-C, LAPTM5, PFN1, RPL28, RPS15A, RPS21, RPS26, RPS27, RPSA, S100A4, SH3BGRL3, TMSB10

Column: 41467_2022_32673_MOESM8_ESM.xlsx-TAF_NK-Gene
Caption: signal (such as paracrine effectors) to recruit or exclude immune cells and alter their behavior8**6**  Supplementary Data 6
Genes (15): BTG1, CCL5, CD74, CTSW, EVL, HLA-C, IFITM1, NKG7, PFN1, RPL28, RPS15A, RPS26, RPS27, SH3BGRL3, TMSB10

Column: 41467_2022_32673_MOESM8_ESM.xlsx-Tumor_LEC-Gene
Caption: signal (such as paracrine effectors) to recruit or exclude immune cells and alter their behavior8**6**  Supplementary Data 6
Genes (18): ANXA2, APP, CALCRL, GNG11, GYPC, HLA-B, HLA-E, MYL12A, PPFIBP1, RAB11A, RPS28, S100A10, SH3BGRL3, TFF3, TFPI, TGFBR2, TMSB10, VIM

Column: 41467_2022_32673_MOESM8_ESM.xlsx-Tumor_Langerhans-Gene
Caption: signal (such as paracrine effectors) to recruit or exclude immune cells and alter their behavior8**6**  Supplementary Data 6
Genes (20): CD74, CST3, FXYD5, HERPUD1, HLA-B, HLA-DMA, HLA-DPA1, HLA-DPB1, HLA-DRA, HLA-DRB1, LAPTM5, RPL18A, RPL28, RPL39, S100A10, S100A4, SAMHD1, SH3BGRL3, TMSB10, TYROBP

Column: 41467_2022_32673_MOESM8_ESM.xlsx-Tumor_DC-Gene
Caption: signal (such as paracrine effectors) to recruit or exclude immune cells and alter their behavior8**6**  Supplementary Data 6
Genes (19): ARHGDIB, CD74, CST3, HLA-B, HLA-C, HLA-DMA, HLA-DPA1, HLA-DPB1, HLA-DRA, HLA-DRB1, LCP1, RGCC, RPL28, S100A10, SAMHD1, SH3BGRL3, SNX3, TMSB10, TMSB4X

Column: 41467_2022_32673_MOESM8_ESM.xlsx-Tumor_BEC-Gene
Caption: signal (such as paracrine effectors) to recruit or exclude immune cells and alter their behavior8**6**  Supplementary Data 6
Genes (24): B2M, CALCRL, CD74, DUSP1, EPAS1, HLA-B, HLA-DRA, HLA-DRB1, HLA-E, HSPG2, IFI27, IFITM1, IFITM2, IFITM3, NHERF2, PLPP1, PODXL, RGCC, S100A10, SPTBN1, TGFBR2, TIMP3, TMSB10, VWA1

Column: 41467_2022_32673_MOESM8_ESM.xlsx-Tumor_T-Gene
Caption: signal (such as paracrine effectors) to recruit or exclude immune cells and alter their behavior8**6**  Supplementary Data 6
Genes (27): ARHGDIB, B2M, CCL5, CD74, CTSW, FXYD5, HLA-A, HLA-B, HLA-C, HLA-E, IFITM1, LAPTM5, NKG7, RPL18A, RPL28, RPL30, RPL39, RPS12, RPS15A, RPS21, RPS27, RPS29, RPS3, S100A10, S100A4, SH3BGRL3, TMSB10

Column: 41467_2022_32673_MOESM8_ESM.xlsx-Tumor_Macrophages-Gene
Caption: signal (such as paracrine effectors) to recruit or exclude immune cells and alter their behavior8**6**  Supplementary Data 6
Genes (17): B2M, C1QA, C1QB, C1QC, CD14, CD74, CST3, FXYD5, HLA-B, HLA-DMA, HLA-DPA1, HLA-DPB1, HLA-DRA, HLA-DRB1, LAPTM5, TMSB10, TYROBP

Column: 41467_2022_32673_MOESM8_ESM.xlsx-Tumor_Tregs-Gene
Caption: signal (such as paracrine effectors) to recruit or exclude immune cells and alter their behavior8**6**  Supplementary Data 6
Genes (25): ARHGDIB, B2M, CCL5, CD74, FXYD5, HLA-A, HLA-B, HLA-C, HLA-E, IFITM1, LAPTM5, PFN1, RPL18A, RPL28, RPL30, RPL39, RPS15, RPS15A, RPS21, RPS26, RPS27, RPS29, S100A4, SH3BGRL3, TMSB10

Column: 41467_2022_32673_MOESM8_ESM.xlsx-Tumor_NK-Gene
Caption: signal (such as paracrine effectors) to recruit or exclude immune cells and alter their behavior8**6**  Supplementary Data 6
Genes (23): ARHGDIB, B2M, BTG1, CCL5, CTSW, FXYD5, HLA-A, HLA-B, HLA-C, HLA-E, IFITM1, KLRD1, NKG7, RPL28, RPL30, RPS15A, RPS21, RPS27, RPS29, S100A4, SH3BGRL3, TMSB10, TYROBP

Column: 41467_2022_32673_MOESM8_ESM.xlsx-Macrophages_LEC-Gene
Caption: signal (such as paracrine effectors) to recruit or exclude immune cells and alter their behavior8**6**  Supplementary Data 6
Genes (15): APLP2, APP, CD99, EGFL7, GJA1, GNG11, GUK1, LDB2, LGALS1, MIF, MTUS1, POLR2L, RAMP2, SNCG, TFPI

Column: 41467_2022_32673_MOESM8_ESM.xlsx-Macrophages_BEC-Gene
Caption: signal (such as paracrine effectors) to recruit or exclude immune cells and alter their behavior8**6**  Supplementary Data 6
Genes (16): APOLD1, APP, CD59, EGFL7, EMCN, ENG, EPAS1, GNG11, IL6ST, PLPP3, PLVAP, RAMP2, RAMP3, RNASE1, SLCO2A1, SPRY1

Column: 41467_2022_32673_MOESM8_ESM.xlsx-Macrophages_Tumor-Gene
Caption: signal (such as paracrine effectors) to recruit or exclude immune cells and alter their behavior8**6**  Supplementary Data 6
Genes (18): ALDOA, APOE, APP, ASAH1, BSG, CCDC80, CD59, COX6C, COX7B, COXFA4, CYP1B1, LGALS1, MDK, PCSK1N, PEBP1, PTGDS, RAMP1, SKP1

Column: 41467_2022_32673_MOESM8_ESM.xlsx-Macrophages_Tregs-Gene
Caption: signal (such as paracrine effectors) to recruit or exclude immune cells and alter their behavior8**6**  Supplementary Data 6
Genes (5): C12orf57, CD3D, IL2RG, RPS26, TNFRSF4

Column: 41467_2022_32673_MOESM8_ESM.xlsx-Tregs_LEC-Gene
Caption: signal (such as paracrine effectors) to recruit or exclude immune cells and alter their behavior8**6**  Supplementary Data 6
Genes (6): FABP5, GJA1, IGF1, MGST2, NRP2, SNCG

Column: 41467_2022_32673_MOESM8_ESM.xlsx-Tregs_Langerhans-Gene
Caption: signal (such as paracrine effectors) to recruit or exclude immune cells and alter their behavior8**6**  Supplementary Data 6
Genes (8): AREG, C1orf162, CLEC10A, FCER1G, LYZ, MS4A6A, PLAUR, RNASE6

Column: 41467_2022_32673_MOESM8_ESM.xlsx-Tregs_DC-Gene
Caption: signal (such as paracrine effectors) to recruit or exclude immune cells and alter their behavior8**6**  Supplementary Data 6
Genes (10): C1orf162, C1orf54, CLEC9A, CPVL, DNASE1L3, IRF8, LYZ, PTPRE, RGS10, WDFY4

Column: 41467_2022_32673_MOESM8_ESM.xlsx-Tregs_Tumor-Gene
Caption: signal (such as paracrine effectors) to recruit or exclude immune cells and alter their behavior8**6**  Supplementary Data 6
Genes (6): APOC1, APOE, CAV1, GPX4, IGFBP5, PTGDS

Column: 41467_2022_32673_MOESM8_ESM.xlsx-Tregs_Macrophages-Gene
Caption: signal (such as paracrine effectors) to recruit or exclude immune cells and alter their behavior8**6**  Supplementary Data 6
Genes (6): APOC1, APOE, FCER1G, LYZ, MS4A6A, MS4A7

Column: 41467_2022_32673_MOESM8_ESM.xlsx-NK_LEC-Gene
Caption: signal (such as paracrine effectors) to recruit or exclude immune cells and alter their behavior8**6**  Supplementary Data 6
Genes (39): ADIRF, ANXA2, ANXA5, ARHGAP29, CALD1, CD151, CD59, CNN3, CRIP2, CST3, FKBP1A, FN1, FSCN1, FXYD6, GNAS, GYPC, HSPB1, ID3, IFITM3, IGFBP7, ITGB1, LAPTM4A, MARCKS, MEF2C, PDPN, PPFIBP1, PRDX1, PTMS, RAB11A, RAC1, S100A10, S100A16, SHC1, SNX3, TIMP1, TIMP2, TPM4, VIM, YWHAH

Column: 41467_2022_32673_MOESM8_ESM.xlsx-NK_Langerhans-Gene
Caption: signal (such as paracrine effectors) to recruit or exclude immune cells and alter their behavior8**6**  Supplementary Data 6
Genes (15): CD74, CST3, CTSH, HLA-DMA, HLA-DPA1, HLA-DPB1, HLA-DQA1, HLA-DRA, HLA-DRB1, LST1, MEF2C, RAC1, S100A11, TYROBP, VIM

Column: 41467_2022_32673_MOESM8_ESM.xlsx-NK_DC-Gene
Caption: signal (such as paracrine effectors) to recruit or exclude immune cells and alter their behavior8**6**  Supplementary Data 6
Genes (17): CD74, CPNE3, CST3, GSTP1, HLA-DMA, HLA-DPA1, HLA-DPB1, HLA-DQA1, HLA-DRA, HLA-DRB1, LGALS2, NAP1L1, S100A10, SNX3, SPI1, TXN, VIM

Column: 41467_2022_32673_MOESM8_ESM.xlsx-NK_BEC-Gene
Caption: signal (such as paracrine effectors) to recruit or exclude immune cells and alter their behavior8**6**  Supplementary Data 6
Genes (42): ANXA2, ARHGAP29, CD59, CD74, CD81, CD9, CNN3, COL4A2, CRIP2, EMP1, ENG, ESAM, FKBP1A, FN1, GSN, HLA-DRA, HLA-DRB1, HSPB1, HSPG2, HYAL2, ID3, IFITM3, IGFBP7, ITGB1, LMNA, MEF2C, MGP, NPDC1, PECAM1, PLPP1, PODXL, PTMS, RAC1, RHOB, S100A10, S100A6, SPARCL1, SPRY1, TPM4, VIM, VWA1, YWHAH

Column: 41467_2022_32673_MOESM8_ESM.xlsx-NK_TAF-Gene
Caption: signal (such as paracrine effectors) to recruit or exclude immune cells and alter their behavior8**6**  Supplementary Data 6
Genes (44): ACTA2, ADIRF, BGN, CALD1, CD151, CNN3, COL1A2, COL4A2, CRIP2, CSRP1, CST3, DSTN, FN1, FRZB, GSN, HSPB1, ID3, IFITM3, IGFBP7, ITGB1, LAPTM4A, MEF2C, MFGE8, MGP, MGST3, MYH11, MYL9, NOTCH3, PALLD, PLAC9, PLN, PTMS, RAC1, RGS5, RHOB, SERPING1, SOD3, SPARCL1, TAGLN, TIMP1, TPM1, TPM2, TPM4, VIM

Column: 41467_2022_32673_MOESM8_ESM.xlsx-NK_Tumor-Gene
Caption: signal (such as paracrine effectors) to recruit or exclude immune cells and alter their behavior8**6**  Supplementary Data 6
Genes (93): ACTA2, ACTN1, AEBP1, ANXA5, AP1S2, ATOX1, BGN, CALD1, CD151, CD59, CD63, CDKN1A, CLIC4, CLTA, CNN1, CNN3, COL1A2, COL4A2, COL6A3, CRTAP, CRYAB, CSRP1, CST3, CTSB, CTSK, CYB5R3, CYSTM1, DSTN, DYNLL1, EID1, FKBP1A, FXYD6, GABARAP, GEM, GPNMB, GSN, GSTP1, HSPB1, HTRA1, IFITM3, IGFBP7, ITGB1, LAPTM4A, LGALS3, LMNA, MFAP4, MFGE8, MGP, MGST3, MORF4L1, MYH11, MYL6, MYL9, MYLK, NBL1, NENF, NPM1, NUPR1, OGN, PALLD, PLAC9, PLN, PRDX1, PTMS, RAC1, RAMP1, RARRES2, RPS27L, RTN4, S100A13, S100A6, SERPINF1, SERPING1, SH3BGRL, SLC25A5, SLC25A6, SLC40A1, SNX3, SOD3, SPARCL1, SPON2, TAGLN, TCEAL4, TIMP1, TIMP2, TMEM14C, TPM1, TPM2, TPM4, VAT1, VIM, YWHAQ, ZFP36L1

Column: 41467_2022_32673_MOESM8_ESM.xlsx-NK_Macrophages-Gene
Caption: signal (such as paracrine effectors) to recruit or exclude immune cells and alter their behavior8**6**  Supplementary Data 6
Genes (13): C1QC, CD74, CST3, CTSB, GRN, HLA-DMA, HLA-DPA1, HLA-DPB1, HLA-DQA1, HLA-DRA, HLA-DRB1, S100A11, TYROBP

Column: 41467_2022_32673_MOESM6_ESM.csv--Supplementary_data_5_Marker_genes_of_each_cluster_of_primary_culture_cells
Caption: the AML tumors profiled in this study (AML1162 with TSC2 mutation allele frequency of **4**)  Supplementary Data 4
Genes (364): ACADVL, ACTG1, ADAM12, AEBP1, AHNAK2, AKR1B1, AKR1C1, ANGPTL2, ANKRD1, ANKRD11, ANKRD28, ANXA2, AP1S2, APP, ARGLU1, ARL6IP1, ARPP19, ASAH1, ATOX1, ATP1B3, ATP5F1E, ATP5IF1, ATP5ME, ATP5MF, ATP5MK, ATP5PF, ATP6AP1, ATP6AP2, ATP6V0B, ATP6V0E1, ATP6V1A, ATP6V1B2, ATP6V1E1, ATP6V1G1, AXL, B2M, B4GALT1, BACE2, BASP1, BCAP31, BEX3, BHLHE41, BIRC2, BRI3, C11orf96, C12orf75, C16orf89, C1S, CALD1, CALM2, CAVIN3, CCN2, CCND1, CCND2, CCNL1, CCNL2, CD36, CD63, CD81, CD9, CDK5RAP3, CDKN1A, CEBPB, CELF2, CENPF, CFL1, CHCHD2, CHI3L1, CKLF, CKS1B, CLIC1, CLU, COL14A1, COL3A1, COL4A1, COMMD6, COPS8, COPS9, COX14, COX17, COX6C, COX7A2, COX7C, COX8A, COXFA4, CRTAP, CRYAB, CSTB, CTHRC1, CTSB, CTSD, CTSK, CXCL12, CYB5R1, DAB2, DBI, DCN, DDB1, DDIT4, DDX17, DDX5, DENND10, DHCR24, DPM3, DPP4, DRAP1, EI24, EIF2S2, EIF5B, ENC1, EPAS1, EPDR1, FABP5, FAP, FBLN5, FBXO32, FKBP1A, FNIP2, FTL, G0S2, GASK1B, GBA1, GDF15, GHITM, GJA1, GLMP, GNG5, GNS, GOLM1, GPC1, GPNMB, GPX1, GRN, GSN, GTF2I, H2AZ1, H2AZ2, H3-3B, H4C3, HACD3, HEXB, HLA-A, HLA-B, HLA-C, HMGA1, HMGB1, HMGN1, HMGN2, HMOX1, HNRNPA1, HSP90AA1, HSPA9, HSPB6, HTRA1, ID3, IDH1, IFI27, IGFBP5, IGFBP6, IGFBP7, IL33, INHBA, ITGAE, ITM2B, KRT10, KTN1, LAMP1, LAMP2, LAMTOR5, LAPTM4A, LGALS1, LGALS3BP, LIMA1, LITAF, LMO4, LRPAP1, LUC7L3, LUM, LYPD1, LYST, MAGED1, MAN1C1, MBP, MFAP4, MGST1, MICOS10, MIF, MKKS, MLPH, MMP14, MMP2, MRPS6, MT1E, MT1X, MT2A, MYL12B, MYLK, N4BP2L2, NAA38, NABP1, NDUFA1, NDUFA3, NDUFAF8, NDUFB1, NDUFB2, NDUFB4, NDUFC2, NFE2L1, NIBAN1, NICOL1, NMT1, NOP10, NPC2, NPM1, NR2F1, NSF, NUDT4, NUPR1, OCIAD2, ODF2L, OMG, OSBPL8, OST4, OSTM1, P4HA2, PAM, PCLAF, PDIA6, PEBP1, PFN1, PGAM1, PGK1, PIK3R3, PKM, PLIN2, PLOD2, PLPP1, PLXDC2, PNISR, PNN, POLR2J3, POLR2L, POMP, POSTN, PPIC, PPP1R3C, PPP2R1A, PRCP, PRDX1, PRNP, PRPF38B, PRSS23, PRUNE2, PSAP, PSAT1, PSMA7, PTGDS, PTK7, PTMA, PTMS, PTN, PTTG1, QPRT, RAB1A, RAB7A, RARRES2, RCN1, RHOQ, RND3, ROMO1, RPL21, RPN1, RPS2, RPS27L, RRBP1, RRM2B, RSRP1, RTN3, S100A6, SAT1, SCD, SCG2, SCP2, SCPEP1, SCUBE3, SDCBP, SEC61G, SEC62, SELENOP, SERPINE1, SERPINE2, SERPINF1, SERPINH1, SESN3, SFRP4, SGIP1, SH3BGRL3, SLC40A1, SLC44A1, SLC5A3, SLC6A8, SLIRP, SMS, SNRNP70, SOD2, SOX4, SPART, SPOCK1, SPON2, SPP1, SQSTM1, SRGN, SRP14, SRSF11, SRSF5, SSR1, STARD7, STMN1, SVIP, SYPL1, TCEAL9, TDRD3, THBS1, THBS2, TIMM8B, TIMP1, TIMP2, TMA7, TMCO1, TMED10, TMED9, TMEM258, TMEM59, TNFRSF12A, TOMM5, TOP2A, TP53INP1, TPM2, TPP1, TTC14, TUBA1B, TUBB, TUBB1, TUBB4B, TXN, UACA, UBB, UBE2S, UBL5, UCHL1, UGP2, UQCC5, UQCR10, UQCR11, UQCRQ, USP53, VAT1, VMP1, WARS1, WSB1, ZFP36L1, ZMAT3, ZNF106, ZRANB2

Column: 41467_2022_32673_MOESM6_ESM.csv--Unnamed_7
Caption: the AML tumors profiled in this study (AML1162 with TSC2 mutation allele frequency of **4**)  Supplementary Data 4
Genes (362): ACADVL, ACTG1, ADAM12, AEBP1, AHNAK2, AKR1B1, AKR1C1, ANGPTL2, ANKRD1, ANKRD28, ANXA2, AP1S2, APP, ARGLU1, ARL6IP1, ARPP19, ASAH1, ATOX1, ATP1B3, ATP5F1E, ATP5IF1, ATP5ME, ATP5MF, ATP5MK, ATP5PF, ATP6AP1, ATP6AP2, ATP6V0B, ATP6V0E1, ATP6V1A, ATP6V1B2, ATP6V1E1, ATP6V1G1, AXL, B2M, B4GALT1, BACE2, BASP1, BCAP31, BEX3, BHLHE41, BIRC2, BRI3, C11orf96, C12orf75, C16orf89, C1S, CALD1, CALM2, CAVIN3, CCN2, CCND1, CCND2, CCNL1, CCNL2, CD36, CD63, CD81, CD9, CDK5RAP3, CDKN1A, CEBPB, CELF2, CENPF, CFL1, CHCHD2, CHI3L1, CKLF, CKS1B, CLIC1, CLU, COL14A1, COL3A1, COL4A1, COMMD6, COPS8, COPS9, COX14, COX17, COX6C, COX7A2, COX7C, COX8A, COXFA4, CRTAP, CRYAB, CSTB, CTHRC1, CTSB, CTSD, CTSK, CXCL12, CYB5R1, DAB2, DBI, DCN, DDB1, DDIT4, DDX17, DDX5, DENND10, DHCR24, DPM3, DPP4, DRAP1, EI24, EIF2S2, EIF5B, ENC1, EPAS1, EPDR1, FABP5, FAP, FBLN5, FBXO32, FKBP1A, FNIP2, FTL, G0S2, GASK1B, GBA1, GDF15, GHITM, GJA1, GLMP, GNG5, GNS, GOLM1, GPC1, GPNMB, GPX1, GRN, GSN, GTF2I, H2AZ1, H2AZ2, H3-3B, H4C3, HACD3, HEXB, HLA-A, HLA-B, HLA-C, HMGA1, HMGB1, HMGN1, HMGN2, HMOX1, HNRNPA1, HSP90AA1, HSPA9, HSPB6, HTRA1, ID3, IDH1, IFI27, IGFBP5, IGFBP6, IGFBP7, IL33, INHBA, ITGAE, ITM2B, KRT10, KTN1, LAMP1, LAMP2, LAMTOR5, LAPTM4A, LGALS1, LGALS3BP, LIMA1, LITAF, LMO4, LRPAP1, LUC7L3, LUM, LYPD1, LYST, MAGED1, MAN1C1, MBP, MFAP4, MGST1, MICOS10, MIF, MKKS, MLPH, MMP14, MMP2, MRPS6, MT1E, MT1X, MT2A, MYL12B, MYLK, N4BP2L2, NAA38, NABP1, NDUFA1, NDUFA3, NDUFAF8, NDUFB1, NDUFB2, NDUFB4, NDUFC2, NFE2L1, NIBAN1, NICOL1, NMT1, NOP10, NPC2, NPM1, NR2F1, NSF, NUDT4, NUPR1, OCIAD2, ODF2L, OMG, OSBPL8, OST4, OSTM1, P4HA2, PAM, PCLAF, PDIA6, PEBP1, PFN1, PGAM1, PGK1, PIK3R3, PKM, PLIN2, PLOD2, PLPP1, PLXDC2, PNISR, PNN, POLR2J3, POLR2L, POMP, POSTN, PPIC, PPP1R3C, PPP2R1A, PRCP, PRDX1, PRNP, PRPF38B, PRSS23, PRUNE2, PSAP, PSAT1, PSMA7, PTGDS, PTK7, PTMA, PTMS, PTN, PTTG1, QPRT, RAB1A, RAB7A, RARRES2, RCN1, RHOQ, RND3, ROMO1, RPL21, RPN1, RPS2, RPS27L, RRBP1, RRM2B, RSRP1, RTN3, S100A6, SAT1, SCD, SCG2, SCP2, SCPEP1, SCUBE3, SDCBP, SEC61G, SEC62, SELENOP, SERPINE1, SERPINE2, SERPINF1, SERPINH1, SESN3, SFRP4, SGIP1, SH3BGRL3, SLC40A1, SLC44A1, SLC5A3, SLC6A8, SLIRP, SMS, SNRNP70, SOD2, SOX4, SPART, SPOCK1, SPON2, SPP1, SQSTM1, SRGN, SRP14, SRSF11, SRSF5, SSR1, STARD7, STMN1, SVIP, SYPL1, TCEAL9, TDRD3, THBS1, THBS2, TIMM8B, TIMP1, TIMP2, TMA7, TMCO1, TMED10, TMED9, TMEM258, TMEM59, TNFRSF12A, TOMM5, TOP2A, TP53INP1, TPM2, TPP1, TTC14, TUBA1B, TUBB, TUBB4B, TXN, UACA, UBB, UBE2S, UBL5, UCHL1, UGP2, UQCC5, UQCR10, UQCR11, UQCRQ, USP53, VAT1, VMP1, WARS1, WSB1, ZFP36L1, ZMAT3, ZNF106, ZRANB2
